Paper: PMC10547624 (part 1 of 2)
Gene lists read by software from the paper's tables and supplementary files (Rummagene). Names were converted to human gene symbols, whatever the organism studied; row order is not kept.

Column: 10565_2021_9680_MOESM3_ESM.xlsx-PEG-AuNPs-GeneSymbol
Caption: = 43 corresponding to 43 genes. All significantly deregulated entities are listed in Table **S3**  (XLSX 562 kb)
Genes (602): NYNRIN, ITIH6, KIFC3, CSF2, GUCD1, IL6, EEF2KMT, CUX1, KCTD21, RASD2, CIDEB, FECH, NEDD9, IFI16, TZMP1, DOCK9, CLEC18C, MARK4, CDYL2, GDNF, ADAMTS10, POMP, MTCL3, BSG, CRLF1, ABO, RGS5, F8, SPDEF, LRIF1, GSTM4, SNX27, TCEAL2, SZT2, LETM2, CALU, ZNF717, AGRN, ATXN2L, NGRN, CDK18, VPS11, LTF, TMTC3, C8orf76, TMEM165, ZNF628, H4C15, PTPRF, ATP13A2, RHOG, GTF2A1, WDR41, THSD1, CTBP2, SMARCA5, GOLGA3, BLTP3A, ACVR2B, TSPAN14, PTN, MNAT1, SCN1B, EIF2S1, RARB, ZGLP1, NCAM2, DNAAF2, LRRC10B, EPB41, TRAF3IP2, ST13, CCDC18, VAC14, CTSD, PCDHB9, TMEM278, FSAF1, STX11, CDC42, SAXO6, H2AX, TRIP13, FOXP4, WTIP, TSNARE1, FAM111B, ANAPC2, MSL3, NFU1, AMH, LURAP1L, ADO, ZNF382, FBXO31, JAG2, MUC5AC, HMGN2, AP4S1, CLSTN3, GPATCH11, HERC6, NEK10, GPR137, PTGS1, SLC16A13, STXBP2, TTC9C, TP53TG3C, CASK, SAMD4A, SMCHD1, SRPK3, TRPM4, PTEN, MASP2, SYT14, CYP2D6, GIGYF1, NOTCH3, HPS6, GGT5, BRSK1, FBXL14, PSMG4, EEFSEC, DBNDD2, PLLP, TERF1, SNX21, CNTNAP1, GAPVD1, GZMB, TNFAIP3, KLHL14, ARID5B, DEPDC7, IQCE, TKTL1, QSER1, MED7, HNRNPH3, NEK4, C2orf92, CISH, CLEC4E, PRICKLE3, HDHD3, H1-1, SLC43A3, ADM2, HPCA, CTSS, SCML2, BRD3OS, ETV4, UCP2, NATD1, SEC16A, C12orf60, STARD5, ACTR3C, TRAPPC13, MAP3K1, MTRES1, TOB2, SLC12A5, PRKAR1B, CENPW, C1QL1, DTX3, RFNG, GUCY1B1, CBX1, NKX6-2, DNHD1, CXCL3, WDR31, KLHDC7B, SERINC2, SPATA13, H2AC13, ABCD1, EDEM3, C1QTNF1, ATG2A, LENG8, CNTRL, BMPR1B, CPED1, PLSCR3, NECAB3, FRAT1, RRM2, HSPE1, STS, LRPAP1, COA4, HIC1, LATS1, LY6G5B, PTGS2, G0S2, GPR132, SH3BGRL3, FAM219A, LCA5, ZC2HC1A, IGFBP7, SAMD13, GGT7, SHISAL2A, TRIM14, CIRSR, IRX2, DERL3, DNAI4, H1-5, MAST1, C1orf226, H4C6, HMGB4, IGSF3, NFATC2, MT-CO2, CSF1, BACH1, MAP3K8, HYOU1, PCDHGA8, DHFR2, USP31, STRN4, IDUA, VNN1, C1S, ETS1, FHIT, FKBP8, RNF167, ZNF513, CYP2R1, SLC18B1, NFIB, CCDC150, LST1, MT-ND2, ERP44, BLTP3B, FOS, HIPK1, ARHGAP33, UBAP2, ARHGAP40, ZDHHC23, NR3C1, TRIM4, CLIP2, HOXB7, LYPD1, PTPN18, NECTIN4, TUT4, SYNE4, PLBD2, SSC5D, PAK2, ST7L, SPTBN2, SF3A2, TRIM39, DPY19L3, COL9A2, HBS1L, SPEM1, IL1A, FGFRL1, IL24, CASP8AP2, ASXL2, LRRCC1, H4C11, JAG1, CRTAC1, TLCD4-RWDD3, EIF1AY, CRYBG2, ITGA4, STARD13, LCP1, FCMR, BAX, JAK3, FAAP20, FPR1, PKDCC, ZNF606, MON2, RAB11B, PSG1, ADAMTS2, TMEM144, KIAA1217, ZYX, PRSS27, FRG1, GTPBP2, CDKN1B, NOXA1, DMPK, DPP9, ANKRD50, FCAMR, GML, GFI1B, MRE11, TM6SF2, RUNX2, CTRL, ACKR5, ZC3H12A, ZNF573, FBF1, GOLGB1, TAF3, PIP5K1C, WDR89, RAB21, NUP188, CHPF2, RUFY3, FXYD5, CELF6, TOX2, KAT7, PPIP5K1, RNF207, CCBE1, STAG2, SOX2, SLC23A2, ABCB8, UVSSA, ATPAF1, GAL3ST1, GTF3C1, STEAP1, GSTM2, SSH3, RABL2A, TCAIM, DDX11, CD209, FHIP2B, PLK1, SLC15A1, GABBR1, DISP1, WNT2B, MPV17, ARSD, AGAP1, TNFRSF13C, MSH3, FAM25A, ZNF23, NSL1, NFIA, ICAM5, TAF1A, PNKD, ZC3H6, SPRY4, ZMYM3, KDM6A, PARVB, CHRNB3, SOS1, TMPRSS2, TAF1, P3H3, CLSPN, ZNF251, MOSPD3, SPTAN1, DRD4, COX5A, PVRIG, PHF12, AKR1B10, IKBKG, HSPA4L, ORM1, COA6, CCND1, PCED1A, INCA1, VASH1, SHB, C10orf53, AZI2, TASOR2, CDC42BPA, HOXA7, SKA3, CALCOCO1, DNAJA1, KLF7, ABCA2, SP140, FMN1, INHBA, ZNF367, SF3B4, CATSPERQ, HSPH1, ARHGEF1, SIRPB1, PDPR, CXCL14, MLXIPL, CNOT4, ZNF48, TBX15, LAMA1, CCZ1, TMEM52, KCNJ13, MSH5, PFKFB3, KCNJ2, KLF6, CD44, TENM3, MINK1, MED12, GDA, CCL2, NPY1R, FHL3, C3, MED25, GPX3, ZUP1, C1QTNF4, ZNF827, ZFYVE28, BCL2L1, ITGA3, ARHGEF2, SGK1, S100A1, GLIS2, KIAA1549L, EFNA5, AMZ1, LMF1, LHX1, APOBEC3F, BTNL8, SH3TC2, MT-ND5, ZNF430, TMEM89, LONP2, SLC9A1, ACAN, TMEM88, IGSF8, CCDC148, SRP9, STX1B, FABP6, CNNM2, SCAMP4, ISLR2, DDX31, ASIC3, G6PC3, IFT70A, TBCB, CENPN, PNPLA2, BBS12, THNSL2, PLAC8, NEK2, APLP1, CXCL2, PROSER3, RUNX1, MBD6, HNF1A, STIM1, KDM6B, C15orf62, HSF4, PKP2, RREB1, PROM2, EDNRA, LIF, ZNF571, CCL20, SNRPD3, LPCAT4, RTCA, RPL17, RBCK1, CGGBP1, EEF2, CRYBA1, GADD45A, FGFBP3, NOCT, PLD3, CAV3, AKT1S1, SLC35A3, NBEAL2, SERBP1, POFUT2, KCNK3, NSA2, G6PD, PRG3, MYB, EID2B, PARD3, KPNA5, MRPL2, RSAD2, NOS1AP, C8orf88, ZSCAN29, NRP2, PTPRCAP, SMN1, ZMYM6, BSDC1, LIMS2, FOXS1, SMDT1, PKD1, TRIM3, SCN2A, ATP5PB, ZNF589, PSMB10, DUSP8, PCSK7, DKK3, SIRT2, BCL10, GLI4, TMEM190, CLCN6, FXR1, RASSF4, CD74, TNF, MUCL3, ZNF331, SPEF2, NFKBID, AMT, ZNF254, DENND1C, COL7A1, SRP19, RBMS1, PNMA8B, GHDC, MRPL1, IGFN1, DCD, RASSF3, POLB, TXLNG, TNFAIP6, HNRNPLL, P2RX3, SMG7, ZNF550, NFKB2, FNBP1, TSLIG2, CILK1, DCAF1, DUT, STRADA, PTPRG, MED1, LIMD2, FIZ1, IL18BP, AIRE, PDCD5, RPAP2, PTX3, ZNF223, EVPLL

Column: 10565_2021_9680_MOESM3_ESM.xlsx-Fe3O4NPs-GeneSymbol
Caption: = 43 corresponding to 43 genes. All significantly deregulated entities are listed in Table **S3**  (XLSX 562 kb)
Genes (789): MAOB, FNDC3B, ZKSCAN7, PTPN22, ZNF518A, DNAI4, HMSD, ZNF623, LDLR, PRICKLE4, ZNF596, COL4A4, ABHD1, ZSWIM3, TRAF2, SH3BP1, GPATCH11, AFF1, ALX1, CIMAP1C, EVA1A, IGFBP5, SNX22, MPV17, CDCP1, SPICE1, STX1B, USP11, SMKR1, ZNF280B, TRIM6, SAMD13, CHRNE, TFG, ESYT3, ENC1, ZP3, TMEM254, MED12, SETD5, RCOR2, MAPKAP1, ATP1A4, CTTNBP2, NOS1AP, LYG1, TRIM62, SPATA17, ZNF827, HMBOX1, CSF2, GNG8, WDCP, STARD13, DRC12, CDK17, INSYN2B, LUZP1, SSH1, FOXL2, EEA1, GGACT, G2E3, INHBA, MCTP1, S1PR3, CNIH1, GPR35, DBT, PIKFYVE, RAPSN, PTPRF, MICAL2, FANCM, SAMD4A, NUDT7, THBS4, AMPH, DLC1, DAZAP1, KCNAB3, KRTAP10-5, FGB, FAAH2, WDR89, PANK1, SDCBP2, ADGRG2, FOSL1, LEAP2, RAD52, PAN3, CCR5, IGFN1, ST6GAL2, RIMBP3, FUNDC2, KRTAP21-1, C4orf33, LCA5, ZNF16, KCNJ2, KCNH2, NFKBIA, BSDC1, ARF3, P2RX3, MSMO1, MBD6, CLK2, CBLN2, RAPGEF6, PSD, ADRB2, INHBB, ADAMTS12, LCP1, MALT1, ZNF568, SANBR, MIER3, WTIP, OR51F1, CEP295NL, NOP14, LCAT, HSD17B7, RLF, TAF12, UTRN, DKK3, TCOF1, PLXDC1, GMPPA, SRRM3, FCAMR, TMEM79, CRELD1, ROR1, CADM3, BCDIN3D, CFAP144, NRDE2, CNOT6L, CACNA2D3, KIAA1217, MND1, ZNF658, BLTP3A, IL4R, ZNF233, FN1, FAHD1, WFIKKN2, ZBTB10, GDPGP1, PDGFA, FLCN, NOL10, ZNF449, NMNAT1, RAB12, ZNF331, FAM107A, GDNF, SETDB2, SLF2, KLF7, UNC5CL, NR4A2, CXCL2, ZNF197, DIS3L, AKR1B1, CBR4, ZNF775, DPY19L3, CXCL6, NAPEPLD, CCDC7, SPEF2, ZBTB14, AP1B1, ERCC6, RASEF, CCDC33, C11orf65, GOLGA6L7, ETFBKMT, ZNF284, AGAP1, ZNF557, EFCAB7, PAMR1, SLC2A13, DTNB, SGK1, SPPL2B, DND1, APOC4, DNHD1, AGBL5, IL1A, RBM15B, NFKBID, TRIM39, SYNJ1, MTBP, CNNM2, ABHD17B, RSBN1, E2F3, ZNF132, RASGEF1B, RRM2, PNMA8B, KCTD4, STS, WNT7B, GPRC5A, PALD1, CALHM3, CLCN1, ABLIM2, ZNF177, ELAC2, PRUNE2, SPG7, COL5A1, FOXJ1, CD274, ETV4, SESTD1, MRGPRG, SPMIP9, SCIN, VMA22, NCAPG, NEK6, PGBD4, ZNF501, DNAJB13, IL6, RPAIN, FCGR2A, DOCK5, PLLP, ASGR2, ARHGAP32, C1orf159, AP5M1, CHAT, CXCL8, G0S2, BDNF, PISD, CBFA2T2, IKBKE, ZNF774, P3H3, KLHL25, SLC43A3, VTN, GEMIN6, KCNIP1, CEBPA, HOXA11, IRGM, ZSWIM1, CCL2, TMEM236, CATSPERH, CEP162, AP3B2, FHL2, NYNRIN, ZC3H14, CYLC2, PDCD7, SLC22A4, INTS4, LOC647264, SEMA4B, FOXN1, ATAD3C, BRD1, YPEL2, FOXS1, BNIP3, CCNA1, NUP35, ZNF74, HBEGF, IRX2, C17orf67, ACTR3C, R3HDM1, CLK1, ZNF30, RIBC2, CCNI2, GTPBP2, DNAJC11, ITGA2B, MRRF, SIRPB1, HEXIM2, KRABD4, REC8, RREB1, ANXA11, TPRX1, DRD4, DCUN1D2, FAM222B, GUCY1A1, EGR2, PIGX, PSMA1, VIL1, BCOR, HOXD3, CAMSAP1, DNAAF11, RBFOX2, ZBED8, HPS4, ERCC4, TEX22, FNDC5, IKZF2, KMO, CRIP1, COLEC11, MTRF1, SIRT4, THAP10, LIF, SGSM3, ATG10, AMER1, MYCN, MAFB, HCFC2, PNMA8A, AFF4, GOLGA3, ARSD, MGRN1, TMEM135, PDPK1, RASSF4, ZNF616, BORCS6, TMEM174, TRIM23, ZNF7, CLCNKB, DKK1, ATAD3B, ST7L, NOG, KIFC3, KLHL27, BBS12, PEX11A, NAV2, NFYB, LDLRAP1, CCL20, PSG3, CNOT2, MSC, KIFC2, NFRKB, TGM1, ALOX15B, RESF1, MS4A18, ARHGAP12, CPEB4, FARP1, TRIM4, ANKAR, LZTS1, TRIM31, RBAK, RRN3, MXRA5, ANAPC4, PLA2G4F, RHOU, MSH5, SPATA7, LYSMD1, FGFR3, ZNF318, ZNF425, GRHL1, ZNF793, DNAH14, AKT2, LARP4, CBX2, ZNF234, GFOD1, CARD8, MAP3K8, CCRL2, TPT1, TM6SF2, COL7A1, NAV1, HSPG2, TOGARAM1, ATP6V0D1, SCG5, RBM23, SLC13A4, ZNF628, CDK10, SRRM5, LRRC28, ELK1, FOLR2, ZNF35, KCNK3, TLE1, INTS6, SNIP1, FOS, OR2AG2, TSTD2, LRRN4, DLGAP2, MCOLN2, TNFAIP3, RIOX2, DAB2IP, FBXO15, RGS4, MAN1C1, SH3BP4, SPATA13, NRG2, GK, RAB3GAP2, CDC14B, PTGER4, BRPF3, IL18BP, MYB, ARID3A, NTRK3, XRN2, SMAP1, ZBTB46, FAM86B1, CRISPLD2, CTDSPL2, FARP2, NBPF12, STXBP5L, IFT140, AIRE, POLB, NXNL2, VXN, NOL6, NFE2, FGFR2, MESP1, MTMR14, THPO, DCAF1, CDKN2B, DNAL1, HOMEZ, ZSCAN30, RIMBP2, ADAMTS16, HAS3, SLC16A6, CD52, NRP2, FARSB, RSBN1L, STK33, KANSL3, NSUN7, LGMN, PPIP5K1, ZNF428, DDAH1, KIN, KLF6, KLF14, TENM4, CNOT4, NHLRC2, SETD1A, JUN, CPED1, SNX3, PSG8, ZCCHC2, GPR132, ADRB1, LRRC10B, C8orf33, CTSS, LNP1, AQP7, ZNF385D, TNF, IRF1, GATM, TXNIP, SOX13, KAT6A, EFHC1, ZNF654, GUCD1, ATP11A, ZNF57, NBPF9, RAI2, ZNF571, DHX30, TLCD4-RWDD3, H1-1, NDE1, LRRIQ1, ANKRD18A, QRFP, PPP1R3G, CCDC149, GKAP1, STEAP4, PAX4, TMEM35A, GSTA2, DPYD, EPM2A, ZNF573, EID2B, PDHA1, ZNF527, TMEM89, CHORDC1, TECPR2, MKRN2OS, CORO1A, ZACN, BHMT, HNF4G, PDLIM1, FMO5, CCND1, INKA2, CLIP2, PTBP1, NAPB, KBTBD6, MAP3K6, IGFBP2, PTPRK, MTRES1, DMGDH, TNFRSF19, ZNF630, PLPPR5, RTN3, LGALS2, POU6F2, LIN7A, LIMD2, PLSCR3, CXCL16, KLHL20, ZBTB7C, TAF1L, CCL5, VAV3, TRIM71, KIAA0753, NBPF11, ZNF189, DISP1, IRAK3, TMEM18, STK3, SOHLH2, NOCT, GXYLT1, ATMIN, NAA38, INPP5F, SPATA32, GID4, ZNF215, AVIL, DCAF8, ST8SIA4, HYCC2, BHLHE41, DPY19L2, USP37, SPRY4, SLC40A1, USP53, STARD5, LY6G5B, KCTD12, FOXA3, FGF3, AQP11, C10orf53, CPN1, CA9, DTWD1, DNAJB9, IGF2, CDC42EP3, MATCAP2, MC1R, ZNF497, CXCL3, KLF8, FGF5, TRA2B, MAML3, RASSF2, BACH1, SOCS3, SLC1A7, CNP, DRICH1, ZNF248, ALKAL2, SMG7, NBEA, AQP3, AMZ1, ZNF416, CXCL1, CRABP2, ZNF519, KRT13, GNGT2, CEP295, TMEM229B, MTRR, MBLAC2, SLC16A4, SHISA9, ZNF786, GPR19, MYOM1, PPP1R3C, FREY1, PXYLP1, MAP9, ZNF518B, SENP7, LIMS2, CHAC1, DPM3, KANSL2, SLMAP, H4C4, GOLGA2, VPS13D, PRICKLE1, POM121, NPR1, CCDC34, NEDD9, AFG2B, LYPD1, EGR1, PHOSPHO2, H4C13, GRIPAP1, PHC3, APBA2, C12orf60, IL24, NTF3, RUNX1, PAQR3, DCD, CNTNAP3, LACTBL1, ANXA8L1, ZNF10, CLCN6, IER5L, BTNL8, TAMALIN, CHD2, ZNF846, ITGA10, TTC9C, SBSPON, SH3TC2, ZNF397, CDR2, DONSON, TBC1D10C, IGDCC3, FILIP1L, DENND4C, RAB7B, SLC35E3, MOK, RNF122, IER2, KALRN, TAF4B, LOC102723564, CD69, WTAP, DDX31, CYP2D6, SIRT5, ATOH8, PROC, CYP1B1, ZNF879, ENAH, ZNF92, TRMT1L, THNSL1, CBX3, UBN2, RPS6KA1, HAMP, CFAP96, KDM7A, RNF167, LMO1, DEFB1, ZNF260, HACD2, ITGB1BP2, NFXL1, TFCP2, DGKE, TLK2, SLC34A2, ZFP62, MT1E, ACADSB, MVB12B, ZC3H6, LCN9, ST6GALNAC3, DTNBP1, FOXD4, POGZ, ZNF681, YEATS2, SUPT3H, COMMD5, GAPVD1, L2HGDH, PEX5, ZNF138, RPS4X, S100PBP, ZNF569, ACOXL, SPDEF, WDFY4, ESF1, MXRA7, TMEM106A, ZNF506, PSMD5, CSF1, IFT25, PSG6, TEF, ZNF420, CIRBP, CENPE, ACAN, CTTNBP2NL

Column: 10565_2021_9680_MOESM3_ESM.xlsx-SiO2NPs-GeneSymbol
Caption: = 43 corresponding to 43 genes. All significantly deregulated entities are listed in Table **S3**  (XLSX 562 kb)
Genes (761): COL14A1, LGALS4, PARP14, IGSF8, DDX10, CAPN1, NEDD9, CXCL1, CPNE1, ZNF644, NYX, IL4R, DZIP1L, PAK1IP1, CSGALNACT1, TNF, TAF1, PCED1A, RAB17, HSPH1, DLEU7, HSP90AA1, FMR1, OBSCN, EBAG9, CHD2, KCNK3, CDK18, ADAM33, NUDT12, PEX1, ZNF670, PTGES3, RAMAC, VPS52, CCDC148, ANAPC1, SLC18A3, NDUFAF2, OAF, ANKRD36, PARP3, STAG2, SELENOI, SHROOM2, PRMT7, ARHGEF35, CCN5, LHX1, SNAPC1, YAF2, ATAD3C, CDYL2, USP11, NUAK2, IKBIP, TACC3, ZNF414, DEFB132, TBC1D31, SEMA6A, GFI1B, MYO5A, OR2A7, PNPLA5, FAM193B, RBM10, YIPF4, ANK3, NFKBID, PTGS2, TMEM222, OR51V1, P2RX3, SREK1IP1, SUSD4, SCN2A, KRABD5, ZBED1, FCMR, H1-1, ABCA3, HLA-DOA, NR2F1, SLC6A12, SPSB3, TOPORS, SCNN1A, ZNF660, SAMD13, IQSEC2, C11orf65, DDAH1, LIMS2, PNRC2, CECR2, CPEB3, DPY19L3, PPP4R2, DCAF8, CHRD, ITGA4, CEP350, YBX1, ANKFY1, KLRG1, CSF2, PLAG1, MOK, URI1, FAM161A, EFR3B, PRODH, PLBD2, H1-5, TCEA1, AP2A2, MT-ND6, PLP2, CASKIN2, PNKD, MALT1, UNC5CL, C1orf159, UPF2, SPTLC3, ZNF583, KANTR, ZDHHC8, POLR1C, SHISA5, CD86, DNAL4, SERINC2, DBNDD1, EYA1, MIPOL1, SCUBE1, HMBOX1, TGFBR2, LTBP4, TXLNG, RGS12, MAPK12, INTS6, PTN, GDNF, ZNF695, PIK3R3, ZNF571, ARPC5L, LCN8, VASH1, KRT71, VCY, MTBP, CYLC2, ATP6V0E2, CATSPERH, MSH3, TCF25, LIMS1, SRRM5, CANT1, HOXA5, TAF1A, ITPK1, CIMIP2A, CCDC33, AP1B1, SCD5, TRAF2, MAFB, APBA2, CORO1A, NUDT7, PALD1, SH3BP1, PNMA8B, CX3CL1, TAS1R3, CCAR2, FTSJ3, MAPKAP1, ARPC5, CDH4, YBX3, WNK4, C1QTNF2, PNOC, NCAM1, CXCL3, GORASP1, DPEP1, CASD1, NOG, MIA3, RAVER1, GMPPA, WASHC2C, BOD1L1, SOX9, KXD1, VAMP1, CXCL2, CTTNBP2NL, LYPLA2, SMARCA5, PKIG, FNDC5, RAPGEF6, ZNF518A, ETNK2, PLAC9, SMC1A, FASTKD4, MANBAL, PAPOLA, RGS5, NOTCH3, GDAP2, TBX18, SPICE1, ZNF827, SNAPC5, GPX3, CCDC117, IFT140, PRICKLE3, GPATCH11, NSA2, PKP4, ACTB, ANP32E, KRT81, SLC2A13, CCR6, LPGAT1, CEP57L1, CNP, XRCC2, CACNA1I, SPDEF, FHIP2B, RGN, ABCD1, SLIT2, PDK2, LTN1, SETD3, ZDHHC21, PLSCR3, C2orf92, DENND1C, ATXN7L1, AKAP9, RASGRP2, ZNF282, FGF3, KMT2E, LIAS, RXYLT1, ZNF275, H1-7, DNAH7, FAM177A1, CYP2R1, SHROOM4, CHD6, NPHS2, LGMN, ZNF764, DBNDD2, STARD10, SRSF11, INTS13, GPER1, ARRB1, TTC9C, PLEKHG7, ASPM, SPTBN1, USP15, NCOR1, ERCC4, MGRN1, RIPPLY3, KIAA1671, KIF3C, ZEB1, CD79A, ZNF780A, CBX1, CNKSR3, MFAP2, KIF14, CCDC144A, PRB4, ACR, KLHL33, ITSN1, CCDC122, CFAP206, MICOS10, FAM117B, PLXNC1, THOC5, BBS1, GLE1, PDPK1, TGDS, SPEM1, MTM1, ZUP1, DDX59, LCA5, CXCL8, VPS9D1, UTY, GALNS, KRTAP6-2, RASSF5, RNF187, ADGRG2, CRYBG2, MED12, ZDHHC23, PIEZO2, ZNF408, ST13, PTPN2, VPS18, RTBDN, LRRC2, FOS, SSX3, SMR3A, LARP4, MED23, FAM107B, GBP3, ING5, NET1, ZNF549, WNT10A, ADAMTS7, CAP1, ARCN1, TMEM221, CDC5L, CCDC137, TXNRD2, PCID2, SGSM2, SSX4B, FAM81A, GCLM, PLXNA4, NID2, IFT88, ISLR2, BCR, LRFN3, ZNF114, LARGE2, USP10, MSLN, TCF24, SLC6A9, P2RX5, MYCN, TUBG2, TSPAN9, RALBP1, IL6, AIF1L, GTPBP2, TRIM34, ZNF846, MFGE8, CDH22, ISY1, ABCB7, EIF4G3, ICE2, PDCD7, SUGP1, HIF3A, CFAP300, AFF1, KLHDC3, CCDC181, CLSPN, LRRC42, FBXO44, SYDE1, E2F4, ZNF223, PLPPR2, FADS3, SCML2, NKAIN4, PSME1, PLOD1, EPSTI1, PROSER1, BLZF1, SHPRH, ABTB1, JAG2, MYL9, MRE11, MAST1, FLT3LG, NT5DC4, GGTLC2, CHMP4B, SEC14L4, ZNF658, GTPBP6, AMFR, TRMT13, POLL, RFNG, PIPOX, CSRNP3, CASTOR2, SH3KBP1, TRIM71, FGFRL1, HIPK2, CCDC61, PATE2, IVD, CCDC157, SP140, LCE1A, COL9A2, LRRN4, IL27, PTMA, PAOX, TMED6, AGBL5, FAT2, CXCL6, ZSCAN30, PNISR, SGK1, ARHGDIA, CEP83, PPFIA4, GPSM1, LACTBL1, COQ10B, SF3B4, GPR88, ZNF25, ZGRF1, ZNF630, GXYLT1, EHMT2, ZKSCAN1, SENP7, OR1J1, OR5L2, CAD, SRM, ANKRD13B, HRCT1, HSPB6, EMC9, MYH14, ZNF850, KLC2, SUPT3H, GMEB1, DLK1, ARSK, NPY5R, MAN2B2, P2RX7, MYB, NUDT17, HGFAC, COMMD9, HYCC2, ACAT1, KAT7, AMD1, HIC1, SLC17A4, AKR1B1, BCLAF1, PBDC1, P3H3, MPHOSPH10, C4orf33, SRSF3, DCTN1, IFI44, LHX2, MXD1, RUSF1, ZYG11B, KCNIP3, SOX13, PHKG2, LRRC61, SLF1, PPAN, PF4V1, PNPLA8, ZNF226, SLC71A1, NRIP2, LCE1C, SMC4, SNX21, SMARCE1, REP15, GIT1, OR6T1, DCBLD1, DYNLT3, ZNF606, MBTD1, MST1, AIRE, ASB16, OSBPL8, BEX1, ELMO2, WHRN, CWC22, CARMIL1, ZNF23, KCNG1, ANKRD63, ERICH4, SLAIN2, SYT8, BCL2L11, DRICH1, BEND7, LGALS3BP, WWP2, NEK2, IQGAP2, SSTR2, TFG, DBF4, SARDH, CAVIN2, CYP1B1, NREP, C2CD2, ARAP1, RORA, SLC12A8, PAX8, DUT, VHLL, SSH1, OR2H1, NINJ2, SLC25A21, RAI2, MAGED4B, NBEAL2, ECRG4, NRG2, ZNF638, ACP6, TRIM41, C19orf18, DMTF1, C1QTNF1, OGG1, USP16, CD164L2, IFIT2, AKT1, IGFBPL1, ACP4, CNTLN, H1-3, TESMIN, GNG2, ZMYM5, PDIK1L, PPIL6, CEP85L, EFHD1, ZCCHC17, SH3TC2, CRB2, AKT1S1, PIGS, EHBP1, ABHD1, GCC2, UNC13D, PPM1K, GPR19, DDX31, MOCS2, MMP12, APOBEC3C, LY9, ENPP3, PDGFA, FOXE3, CCND1, FUNDC1, SLC43A3, MAP3K4, PRLHR, VIM, KIRREL2, SHCBP1, PSG1, ARHGAP8, CNTRL, CCDC125, PAQR3, SUV39H1, HCFC2, ELK1, THOC2, PHLDB2, ZCCHC18, ZFP14, CFAP36, ACP7, GOLGB1, ZNF628, LEO1, PKN2, INPP5F, TRPM4, CCDC150, FTCDNL1, NOL6, PRKCE, ANKRD12, BRCC3, RCAN2, ARHGAP25, CEBPA, PRKAR1B, ZNF175, SDAD1, CCDC177, SACK1G, C1D, SRP19, UGGT1, PCBP4, ZNF30, PIGQ, HMGB1, PRSS3, SPAG16, FMN1, FBXL8, PAX7, ADAMTS9, CLIP2, HDGF, TMEM52, ZC3H12A, GGA1, RAB1B, FAM110D, C12orf60, CYP2D6, IRAK3, RNF40, ADAMTS2, SGK3, CTSL, CDK11A, IRAG1, SMARCA2, PRKAR2B, GUCY2F, INPP4B, ENTREP3, FAM161B, ZNF567, IL7, TECR, PDK4, MUL1, TRMT5, ZFR, CCNE2, TRAM1L1, ZBTB18, AKIRIN2, CATSPERQ, HNRNPA2B1, HIP1R, UTP23, PODXL2, GJA3, TAGLN, UBE2O, ATRNL1, FASTKD1, APOA1, SDF4, AQP1, CASP8AP2, GSTM4, RNF212, MID1, DNAJC21, HP1BP3, ZNF221, KRTAP2-1, PCDHGA7, H4C12, PHF6, PRIM2, PPFIBP1, DDX11, TLCD4-RWDD3, TRA2B, WDR31, PSMA4, FHL2, SLC25A23, CDK11B, MTRFR, ANO9, BCL2L1, CLCN1, CCRL2, TCEAL2, DCPH1, TRIB1, RAB9B, ZNF493, IL24, DISC1, ORC2, FKTN, ZMYM3, TAF3, TRIM4, RAPGEF3, NYNRIN, SLC25A39, IMMT, CRABP2, TSLIG2, COLEC10, CYB5R4, CCL2

Column: 10565_2021_9680_MOESM3_ESM.xlsx-TiO2NPs-GeneSymbol
Caption: = 43 corresponding to 43 genes. All significantly deregulated entities are listed in Table **S3**  (XLSX 562 kb)
Genes (877): PTMA, ADAMTS14, ZKSCAN1, USP53, MEIS3, LIMS2, NUP43, MACF1, HSF2BP, MAP3K8, GFI1B, ZNF571, CHRFAM7A, FAM241B, MYH14, ADORA2A, INPP5J, CACHD1, IL11, ABL1, CASKIN2, SLC30A7, LAMA1, CCN1, SCG5, APBA1, CCND1, CFAP36, ANKRD63, SRP72, ZNF628, ERCC5, ZAR1, MRE11, SLC1A7, VIM, SLC9A1, GDPGP1, MLXIPL, PINX1, CMPK1, SSB, CBX1, C10orf53, RAVER1, PSMA4, DACT1, DDX11, VAMP2, SPDEF, CCDC159, ZMYM3, GADD45A, CCDC144A, E2F4, SLC17A7, PPP1R3C, IQGAP3, PRPF39, KIAA0232, RNF213, TECR, FAM161A, SENP7, SPAG1, ATP6AP2, AGRN, STOX1, TSLIG2, FGF7, THOC2, GABBR1, KCNJ14, CLSTN3, WNT3, SNX27, CHD6, AUTS2, KLF1, CTNNAL1, SPATA13, CSDE1, ANXA4, CCDC177, CXCL3, IFT140, LIMD2, STARD13, DDAH1, CNTNAP3, CCDC93, ZNF808, SBSPON, LGALS3BP, RLF, ATXN7L1, CORO6, FGD4, BACH1, DPH6, CCDC138, CCDC137, GUCY1B1, MKRN2OS, CSF1, MED23, CARD11, ZNF567, ZNF414, ABCB7, PLP2, PDPR, HNF4G, PEX11A, ZYG11B, NEK11, CALCRL, PAK4, NATD1, MYLK, SMARCA5, NR1D1, CACNA1I, BHMT, SSH3, SOX30, VWDE, G6PD, MEX3B, ASB15, NFXL1, DISP1, MPHOSPH10, ZNF23, FLRT3, OXT, ZGLP1, ZC3H12A, PLLP, LRIG3, SLC7A8, EVI2A, RSPO3, TYROBP, ZNF114, ZCCHC17, FOXN1, CEP83, LIAS, SH3YL1, ZNF74, FEZ2, RAPGEF3, EDN1, SORD, BBS9, LTBP2, CYP2D6, NRIP2, TIE1, ABCC2, SLTM, CRB3, ABHD1, FGB, DUOX1, NTRK3, FAM110C, ZBTB14, MYC, FOS, LOXL2, DNAJC12, TFPI2, TXNIP, ZBED8, IKZF2, UNC5CL, KCNE3, GPAT2, FBXL18, CDK13, ATG10, SPECC1L, PEX5, GLTPD2, CCAR2, WDR89, CPT1B, SGPP2, SRP19, LOC102723564, CNNM2, IL24, PRICKLE3, USP42, SPATA24, NOCT, SESN1, CCDC181, PNRC2, TAOK3, CYB5R4, KRABD5, SH3TC1, C19orf18, CWC22, LHX1, NAA35, FUNDC1, BCL2L11, LCAT, DST, ZFP82, ACRBP, WWC1, HOXD3, MAPK8, EBAG9, IRF9, NAF1, FAM217B, OBSCN, GOLGA3, NAPEPLD, NXNL2, IGSF8, MED25, SH3KBP1, RIC8B, TMEM169, SNAPC5, DYSF, ARPC5L, TXLNG, NYX, SUSD4, FBXW8, UBE2G1, DDAH2, SMC1A, BCCIP, CD44, KCNJ13, ASGR2, ZNF382, UTY, THBS1, SLC51B, NCOR1, ZYX, APOBEC3F, C21orf91, STS, ZNF254, ACBD7, YBX3, EFR3B, KRCC1, HOOK1, SPATA33, RIMBP3, EIF3A, PIGQ, CDC42, SLC18B1, ACHE, PAK1IP1, SDAD1, PLAC1, TMEM265, PLSCR4, SRSF3, NYNRIN, TAC4, MSH5, ZNF30, LRRIQ1, FOXS1, MSH3, SPATA17, LPGAT1, DNAJB12, BCL9L, CRLF1, ANK3, RWDD3, LHX2, SCOC, PCDH18, TAF3, PNKD, ANKRD46, MC1R, MGRN1, TCP10L, CASP7, CSPG4, AIRE, NLGN4X, MON2, CHRNB3, TGDS, ZNG1E, FAXC, SSH1, PPARA, PRTFDC1, MCIDAS, NOTCH1, GATAD2A, SLC6A17, CXCL2, UPF2, ZSCAN30, RAP2B, YJEFN3, PLEKHH1, C1orf226, CAVIN2, ZNF460, PTPN22, DBF4, ACOT13, LRP5, C15orf62, MNX1, COLQ, CAPRIN2, LGALS2, SEC13, TRIM9, ZNF547, MXI1, PRKAG2, ETV6, DOCK9, EPPK1, KCTD4, AHNAK2, C12orf60, TMEM123, WDR31, KMT2E, CASP8AP2, CUL3, ZBED8L, YPEL2, ATRN, TLCD4-RWDD3, GOLGA2, MAN2C1, CDR2L, IMMT, BEND5, IGFBP7, LCA5, CCDC57, CRABP2, C17orf67, NUDT7, SLC39A6, TP53INP1, PDK4, ZNF624, TMEM151B, PNMA8A, TERF1, ETV1, GFOD1, GOLGA7, MAFF, DNAH7, STRA6, MYH9, EIF2AK3, ALOX15B, LY9, USP15, MAP7D2, CFH, GNAI1, LYPD1, RBM24, MT-ND6, THADA, IGLL1, FOSL1, ASB13, TM4SF4, NPR1, PGM5, TSHB, TP53TG3C, PLPPR2, TAF5L, ASB16, ZNF333, TFG, LRCH2, GPR19, HOXB4, CHST10, ZFP36L1, RTKN2, DPM3, FAM20A, BLZF1, PDAP1, BCL2L15, CDH11, OR5L2, STRN3, BTC, CDYL2, SETD5, SPACA6, ZNF764, BCL2L1, DYNLRB2, ANO9, SH3BGRL2, PLEC, PJA2, PDCD11, DEPDC1B, NTN4, THUMPD1, MAMDC4, DCT, SGSM2, SARDH, ZNF326, NSA2, PYGM, ZNF107, SLC6A9, MAML3, IL17REL, RAD23B, TMEM225B, GID4, OR9H1, ZNF721, GKAP1, DDX59, GARNL3, ANKRD50, CCDC150, DRD4, CD69, PDE2A, ZNF256, NEURL4, EML4, ATAT1, SCP2, CCDC120, EMC9, CFHR3, IL18BP, CHMP2B, PCDH20, SYNJ1, HOXD1, KDM3A, SLF1, ERICH2, ST13, BAX, PHYHD1, SLC47A2, SSX4B, GBP3, SLC25A21, SCAPER, ACTR3C, KIF14, MTURN, GGN, MAPKAP1, NFKBID, ATP8A1, GTPBP6, CD274, LDLRAP1, TRIM4, LY86, LCE1A, LRPAP1, GPATCH11, C1D, GUCD1, NME5, SUB1, FBXL17, MYADM, CFAP206, SNX21, LRCH1, POC1B, ABCD1, CAMP, NUP188, SCAMP4, TMEM121, ST8SIA4, SERINC2, HMBOX1, ZNF606, ACTR6, SPP1, FRMPD3, NCK2, SLC17A3, METTL14, NSD3, TRIM36, AXIN2, SNAPC3, GPR152, ZSWIM3, MIER1, CATSPERQ, MXD3, INTS13, TCEAL2, ZNF226, IL7, FAM81A, MPZL2, RSBN1L, NRP2, FLNC, TRIM5, MYL9, LEO1, SCAF4, ZUP1, STIM1, WNT10A, GP1BB, RAB9B, HERC4, TAF1A, ZBTB24, ZNF519, MTRES1, GDNF, ERCC2, MARK4, PAMR1, AMZ1, GUCY1A1, SELENOI, TOB2, CRISPLD2, DYNLT3, PRKACA, GNG4, C1orf35, IL6, TNF, YIPF4, CTF1, CEBPA, HP1BP3, TRANK1, CCDC122, TPT1, ZNF184, CRYBA1, FAM209A, EEA1, NRTN, ARHGAP19, ADGRG2, SCN3A, ANKRD37, FCHSD1, KRT81, GTF2E2, ZNF684, MED12, FCMR, AXL, ATP13A2, CEP57L1, CATSPERH, GCNA, ZNF585B, NEDD9, MTBP, WDR6, MICAL2, SLC24A1, STAG2, PLXNC1, GTPBP2, PIP5K1C, WIPF1, HCFC2, CLDN12, FTMT, UBE3B, PKIB, ATG4C, SCNN1A, MBNL1, ZCWPW1, ARL6IP6, LMO1, MIER3, EPM2AIP1, SYT14, DLX2, ZNF518A, DCAF8, HSPH1, PGBD4, PAEP, DOT1L, MARCO, ACAD11, ANXA13, TRIM34, CDK1, IRAK3, CST6, HYOU1, CREB3L1, RALBP1, SFXN3, ITIH4, FRMD1, NOL6, ZNF681, SLC18A3, C4orf33, LUZP1, PARVB, PDCD7, NEK1, CXCL1, F11, RREB1, TMEM221, COL11A2, GRHL1, PSMG2, ODAD4, GNG8, DDX17, NBEAL2, CARD14, SRPK3, ALX1, TCF7L2, CCNA1, PRR5, TAF1, HBEGF, MAST1, FLYWCH1, TNS1, KL, MBD6, MAGEB2, AP5M1, RBM33, ZNF658, RASSF3, PTN, PDGFA, STK4, LENG8, PTPRG, APBB3, S100PBP, ZNF420, ARHGDIA, CLDN2, CYP4V2, PTGER4, INPP5F, RSBN1, IDUA, MINDY2, C2orf42, GCC2, CSRNP1, CCNT1, TEX261, KAT7, ZNF616, REC8, RASD2, PLCB1, NOX4, ACAT1, CBX2, KDM6A, ACTB, PCDHB9, GSTM2, ST8SIA3, VPS37A, RAB1B, BBOF1, SOX2, KIAA1586, PPIP5K1, GORASP1, CES2, LEAP2, BBS12, ZNF613, STARD9, SP140, VAMP1, ARHGAP33, XKR9, DMD, SETMAR, NCK1, DIDO1, RPRD1A, ZNF638, SEL1L, TENT5A, FBXO15, RRM2, YLPM1, NFIB, LRRK2, HAMP, MEIS1, DYNC2LI1, ZNF223, RUNX1, AKT1S1, MMRN2, IGFBP2, HOMER1, PDPK1, FAM177A1, MTMR6, ZNF175, ZNF503, SMR3A, SMARCE1, DIP2C, WASHC2C, ELK1, PA2G4, NR6A1, H1-5, MYB, SLC34A2, CNTRL, DNAJB9, ISLR2, PAPOLA, AGXT2, TMEM154, SH3TC2, SNAPC1, DGAT2, GNGT2, TXNRD2, CIDEB, IFT88, BICDL1, IFNLR1, PSMD9, AMD1, ZNF233, PIGS, GNL2, C12orf75, CABIN1, TLE1, ZNF783, PBX4, ESF1, DCLRE1C, PRR22, GZMB, DCAF1, MAP9, WDTC1, NR1H4, SPEF2, NOL4L, RNF183, TAMALIN, CFAP96, TRAF2, CNTLN, INTS6, MAP3K6, PHKG2, PHACTR1, SRD5A3, CFI, SLIT3, HRCT1, OAS3, CWC15, UGT2B10, TLE4, CYP2R1, TRIM38, PIKFYVE, USP47, ACVR1B, ELMOD2, PNPLA8, SLF2, COMMD6, CGGBP1, ZNF827, PTPN2, ISY1, SSX3, SNX18, APOBEC3C, SPRR2D, MFGE8, SH3BP1, FNDC3B, ENDOV, ZNF222, TMEM52, CSF2, ZEB1, LY75, MTRFR, ANKRD23, ZNF786, PHYH, TCP11L2, CITED2, NEK2, CDH4, MMP1, CASTOR2, NIFK, DCTN5, CIT, DEFB1, ZNF322, RNF167, PTPN23, SERHL2, COL9A2, QSOX1, KIFC3, STARD5, SCIN, ACP7, ALG11, KLK6, EFCAB10, ZBED1, RAPH1, ROR1, SGK1, ZNF462, SLC25A35, BCOR, NR2F1, APCS, NUAK2, MINK1, DPY19L3, ARFGEF3
